Paper: PMC7250885
Source: Rummagene, which extracts columns of genes from supplementary tables. Genes are given as human symbols even where the study used another organism, and not in the table's order.

Column: 41392_2020_161_MOESM1_ESM.docx-2-Gene
Caption: 1 month after first-line gefitinib treatment (250 mg per day) were recruited (Supplementary Table **S1**)  Supplementary Materials
Genes (35): AR, ARID2, BRCA2, BRIP1, CDK12, CDK4, CDKN2B, CTNNB1, EGFR, FOXO1, GLI1, H1-2, JAK2, LRP1B, MDM2, MET, MYC, NFKBIA, NKX2-1, NPM1, NTRK2, PIK3CA, PRKAR1A, PRKDC, PTCH1, PTPRD, RBM10, ROS1, SMO, TERT, TMPRSS2, TP53, TP63, TSC2, U2AF1
